Paper: PMC8473827
Gene lists read by software from the paper's tables and supplementary files (Rummagene). Names were converted to human gene symbols, whatever the organism studied; row order is not kept.

Column: Table_2.DOCX-0-Gene_Name
Caption: susceptible sites included 7 genes, namely, ZNF137, TAP2, RBM28, NUDT1, NMNAT3, EIF3E, and AFAP1 (**Supplementary Table 2**)  Click here for additional data file
Genes (6): EIF3E AFAP1 NUDT1 NMNAT3 RBM28 TAP2

Column: Table_1.DOCX-0-Heapmap_Group
Caption: of the ART group was smaller, while that of the control group was larger (**Supplementary Table 1**)  Click here for additional data file
Genes (5): C6 C3 C2 C5 C4A
